Paper: PMC13653647 (part 2 of 2)
Source: Rummagene, which extracts columns of genes from supplementary tables. Genes are given as human symbols even where the study used another organism, and not in the table's order.

Column: JEV2-15-e70372-s019.xlsx-2-_Spearman_Bulk__joint_imp-Table_S14-_Spearman_correlation_analysis_along_the_disease_progression_axis
Genes (756): FGG, SLC1A5, RAB7A, CRTAC1, SERPINA4, H2BC4, HSPA5, HBD, ANGPTL6, TUBB3, SPN, FBLN5, PTPRQ, AGT, CR1, SBSN, C2, AFG3L2, C1S, LMNA, ANPEP, VWF, ATRX, DSP, LY6D, BPIFA1, HBA1, SSR1, CFD, TPM3, ADGRF5, TUBA4A, A2M, NT5E, BPIFB1, CETP, BLMH, PLEC, PLTP, LDHA, RPS15A, IGFBP6, FETUB, CUTA, NCAM1, PGLYRP2, LAMP2, ITGB3, PTPRZ1, SERPIND1, COL1A1, ASAH1, CFHR4, PTPRJ, TGOLN2, APOF, SLC2A1, CNTN1, ATP5F1B, SUSD3, SERPINA11, HAL, TUBA1B, CD5L, PRG4, CACNA2D1, TNXB, ASPRV1, LGALS3BP, CASP14, MBP, SAA1, TMTC1, EXTL2, ALDH9A1, PLXDC2, F13B, SFTPD, PKHD1L1, HSPG2, HRNR, COL12A1, CCT3, HNRNPA1, PSMB1, ITGA2, IFITM2, ALDOA, MARCKS, GSS, KNG1, PSMA2, LAMB1, MYH9, IFT88, APOC1, VCAM1, VCAN, PLA2G7, APEH, ADGRG6, ORM1, PARP14, GPLD1, BCAP31, DDX39A, ATP1A1, C1orf56, VDAC1, DCD, AQR, DPEP2, USHBP1, C6, HNRNPH1, CSTA, PCDH18, SERPING1, DBH, C1R, ATP6V1B2, MUC5B, TF, HPX, F7, RPN1, SERPINA5, IKZF2, DSC3, SLC22A10, GNA13, MASP1, CTSF, IGFALS, RPP21, SVEP1, CFHR3, DDX31, SCPEP1, CDSN, CSF1R, ITIH1, EFCAB7, C5, KCNG1, GC, JCHAIN, CS, PTX3, IDE, LBP, VIM, MPO, APC, CSTB, GLIPR2, C4BPB, OLFM1, PRH1, ST8SIA4, LCP1, MYL6, L1CAM, PON3, CLEC11A, ACE, HNRNPK, COL6A1, NPM1, MYO1B, FLNA, C4A, GGCT, MAP2K7, THBS4, GOLM1, TFR2, AHCY, SHROOM3, CALML5, BTD, CR2, CD82, PROC, ANXA2, ZNF581, CFHR2, TXN, PKP1, GANAB, PTPRG, APP, MYCBP2, ITM2B, MFGE8, DDR1, CD37, PLG, NOTCH2, HABP2, C1QA, NOTCH3, SHBG, MMP2, HSP90AB1, FAT1, CNDP1, DERA, PFN1, DNAH11, EIF5A, PSMB3, LGALS7, YWHAE, HBG2, ITGA11, FBN1, CDHR2, RTKN, HSPD1, CREBRF, B2M, SERPINB12, APOA5, LYZ, FH, LRP1, SCGB2A2, LUM, PCNX2, CALML3, MYH7, PTPRS, APMAP, DCN, KPRP, FBLL1, COL18A1, VTN, COL4A1, PF4, ORM2, CPB2, PCBP1, SNRPE, PDIA3, STAB2, GSN, ABI3BP, C9, PKD1, TKT, GPNMB, GNB2, CD163, CAVIN2, RAB1B, ANXA1, CD55, ATRN, APLP1, HSP90B1, POF1B, FCGR3A, PLXNB2, NCCRP1, PCDH12, SERPINB7, F2, OAF, APOM, TGM3, GSR, GGT1, RPS27A, SERPINA3, ITGB1, SELL, PTPRC, SLC38A10, TPI1, APOC3, LPA, MCAM, FGL1, FCN3, SPP2, SAA4, SERPINC1, MAN1C1, GDI2, SERPINF1, IVL, PLXNB1, HYDIN, SCGB1D1, ANTXR2, NUCB1, HSPA4L, HSP90AA1, NID1, CTTNBP2, FN1, RPSA, DMBT1, C4B, THBS3, SPAG6, DYRK2, CD81, CCDC54, ZNF311, KPNB1, CALR, ZNF570, PSMB4, TTR, MASP2, RAC1, ADAM10, RAB10, FCMR, PRDX1, EEF2, PRCP, TTN, CILP, COL6A3, MACF1, CTSB, COLEC10, MUCL1, ANGPTL3, SERPINB3, CCDC187, DCXR, RDX, FASN, NRP1, NOP58, CD44, CES1, VAT1, HOOK3, FAM204A, RNASE7, ITIH4, C3, PCDH1, ENO1, SPRR2D, BGN, PTPRK, APOB, HNRNPU, GPX3, CTNNB1, ALPL, SCGB1D2, BRINP1, TFPI, SERPINE2, THBS2, HBB, AMBP, APOC4, CREBBP, ITGAV, CDH13, ITGA2B, ACAN, CD109, AFF1, HMCN1, P4HB, TNN, LTBP1, CST6, FGFBP2, SORL1, CFB, MEGF8, HGFAC, HMCN2, FLG, LCAT, SPAG1, CAMP, YWHAZ, UBA1, RHOG, PNPLA8, QSOX1, FBLN1, CAPN1, GPI, BANF1, TOP2B, ALDH16A1, PON1, SERPINA12, CDHR5, AHNAK, C1QB, MMRN1, THBS1, HLA-A, IHH, CFH, C8A, B3GNT2, CTSC, LYPLA1, LAMC1, ENDOV, CD34, RBP4, CDC5L, VCP, DENND1A, SLC44A2, KPLCE, RPL6, MAN2A1, DPP4, TSHZ2, DDX3X, NEO1, CLCN6, EFEMP1, CAT, MOGS, TUBB, ADAMDEC1, FBLN2, ITIH3, CD248, PPIA, MOCS2, DSC1, PRDX4, ITGA1, GBA1, APOD, CFI, LRG1, GGH, RPS2, SNED1, ACTR3, FCN2, CDH6, PRSS1, TLN1, HNRNPA2B1, IGFBP3, F13A1, RPS3A, COMP, MFAP5, PSMA3, IGFBP1, S100A16, ALOXE3, CD36, PKM, CD59, CLU, MIF, ITLN1, PLP1, EEF1G, A2ML1, CST4, GNAI2, ITGAM, PSMB2, CFHR5, PROZ, SERPINF2, LDHAL6B, SDCBP, B3GNT7, CDH5, BNC2, TFF3, A1BG, PRG2, SELP, RPL31, COL4A2, IGF2, HSPA8, MAST2, S100A9, ASAP2, CPN2, ADAMTSL4, SPARCL1, RPS3, S100A8, CRP, NOTCH1, OIT3, PI16, TXNDC5, TALDO1, CAP1, SLC4A1, CTSD, COL1A2, F9, RPLP1, PROS1, ADAMTSL2, PRSS3, SERPINA6, PSAP, ITGB2, STOM, DSG2, FLG2, PSMA1, MSN, VCL, PECAM1, MED23, SOD3, MME, STAB1, IGF2R, APOH, JUP, ST3GAL6, ZG16B, PODXL, POSTN, APCS, APOC2, IGFBP2, COL6A2, CARD9, JAM3, FABP5, RAB2A, EPPK1, YWHAB, TSPOAP1, AXL, SELPLG, CD14, ANXA5, ARG1, LILRA3, FAT4, CFL1, CFHR1, PSMA5, SLC25A5, HPR, F11, SFN, ZSWIM9, RECK, FLNC, CDC42, TGFB1, DSG1, PRTN3, FBLN7, PARK7, HLA-B, NEU2, LCN1, HEG1, HSPB1, ACTN4, H4C1, FGA, PTGDS, HSPE1, EIF4ENIF1, LAMB2, CNTN3, PZP, VASN, CSPG4, LTBP2, SERPINA10, SELENOP, TUBB4B, SLC12A6, NME3, CP, APOA1, SDR9C7, MUC1, GP1BA, ALB, CDH1, ALDOB, TGM1, CPN1, ATP5F1A, RPS4X, C8G, HP, ADARB1, RELN, CNTN4, TBC1D30, C7, PRSS2, MDH2, MMRN2, ADAMTS13, AFM, PIP, AHSG, SDK1, C1QC, PSMB6, KCTD12, SLC3A2, PSMA6, PCOLCE, SERPINA1, F12, CDH23, SPRR1B, GSDMA, PIGR, SLFN12, LORICRIN, KLK7, ALCAM, PEBP1, SERPINB5, PTPRB, S100A11, F11R, ICAM1, KLKB1, ASB13, BCAM, TNC, LYVE1, MDH1, DMKN, RPIA, CTSG, SELE, AZGP1, PDCD6IP, PCYOX1, PAQR3, CFP, LTF, STATH, HRG, S100A7, PNP, BASP1, KAT2B, PCSK9, COL3A1, S100A6, LAMP1, TGFBI, INHBE, SLC22A9, F5, CEACAM1, CACNA2D2, PTPRF, CEMIP, VNN1, CLTC, ITIH2, SDK2, PRDX6, PHB2, ICAM3, RAB6A, IL1RAP, PRDX2, ADGRL4, PGK1, LAMC3, APOA2, CPNE3, PCSK6, APOE, RAB11B, ERCC6, RPS13, AGRN, GSTP1, ALOX12B, APOL1, ISLR, SFTPB, ENPEP, APOA4, EMILIN1, CLEC3B, MBL2, TFRC, FCGBP, BCHE, LAMA2, FCN1, NRCAM, ADIPOQ, PAICS, AKAP12, RARS1, PLXDC1, FLNB, MARCO, H1-4, PGAM1, ANXA7, C4BPA, SERPINA7, SSC5D, C1RL, HEXB, FGB, ME1, DNAH12, ANTXR1, CD99, MADCAM1, F8, ECM1, COLEC11, CHL1, C1QTNF3, WFDC12, LCN2, RAP1B, F10, INHBC, C8B, HYOU1, MST1, ITGA6, HSPA4, ALDH7A1, SRGN, HSPA9, S100A14, LDHB, GAPDH, PSMA7

Column: JEV2-15-e70372-s019.xlsx-3-_Spearman_hEVs_indep__imp-Table_S14-_Spearman_correlation_analysis_along_the_disease_progression_axis
Genes (697): LGALS7, PRDX2, SERPINB5, GBA1, DSC3, PON1, CLU, COL10A1, ARG1, POF1B, CAP1, GDPD3, YWHAQ, MBL2, PLA2G4E, TXN, CST6, HAL, HNRNPA2B1, PTGES3, S100A14, DENND1A, S100A10, SCGB2A2, IGFALS, LBP, HOOK3, URB1, FABP5, PARP14, CRNN, FAT1, CALR, MGST3, SERPINC1, COPB2, COL1A2, PZP, PSMB7, ST8SIA4, TFPI, HSPA8, C8B, IMPA2, SERPINB8, WFDC12, PLP1, SPINK5, RPIA, PSMA5, CPM, ITIH1, ANGPTL6, CREBRF, RPS13, HNRNPK, MYO3A, APOC4, AQR, ZNF311, MARK4, TAGLN2, ALDOA, SERPINB13, TUBB, CLIC1, SLPI, RPS18, SDR9C7, RPS3A, CDC5L, RPS27A, ANXA4, PSMB5, PLXDC2, FASN, PSMA7, PLBD1, MUCL1, RAP1B, GNAI2, NCCRP1, MMRN1, TPI1, MDH2, APMAP, MYCBP2, IMPDH2, SBSN, SERPINB3, F13A1, FAM110D, DPP3, A2M, RPS10, RPL12, VDAC1, SRCAP, PAICS, ATP2A2, APRT, SERPINA5, NPC1, NUCLEOLIN, GGCT, HSP90B1, RPL9, RARS1, CTNNB1, EEF1G, H4C1, APOF, BPIFA2, TPM3, MYLK2, OIT3, TUBB3, A2ML1, PSMA3, PROS1, LGALSL, LYPLA1, SCARB2, PIGR, NPM1, COL6A2, NOP58, AHSG, HMCN1, PPRC1, TGM3, PCNX2, MYH9, CTSH, ECM1, MACROD1, TALDO1, CAPZB, PLG, STATH, C1QC, SPRR1B, PEBP1, ENO3, A1BG, TOLLIP, HYOU1, GART, PRG4, LIPN, THBS1, CPNE3, COLEC10, SLC3A2, RTKN, JAM3, MPO, BLMH, SLC39A10, PSAP, HEXB, COLEC11, APOH, SVEP1, PSMB1, MDN1, SERPINA1, GLO1, PRH1, ORM1, EZR, MIF, C1QBP, ALS2, NAPRT, HSPB1, TMEM131L, PDIA3, SDCBP, RPL31, GM2A, AFM, ANXA2, HNRNPC, TNXB, RPS2, CFH, YWHAE, SPRR2D, DMKN, PSMA1, HBD, VCL, NSUN2, H1-4, DHX9, VWF, NME1, PSMB4, ENO2, TKT, UBA1, RPS16, LPA, RPL4, C6, RPL6, YWHAB, C1RL, FN1, PTBP1, UPF2, ADGRG6, TYMP, SCGB1D1, CTSD, ATP5F1B, SFPQ, ZG16B, PGD, ASAH1, RPLP1, RDX, PSMB3, ITGAM, CETP, RAC1, SELPLG, VAT1, QPCT, SLC2A1, LAMA2, LAMP2, STEAP3, PYGL, RB1CC1, ATP6V0D1, CCT3, SERPINA4, DYNC1H1, ORM2, ITIH2, LGALS3BP, C7, SNRPD3, KLK10, GSDMA, YWHAG, FCGBP, SSR4, SLC44A2, GAPDH, LCP1, SYPL1, SOD2, SERPINB7, TGM1, LY6G6C, RNH1, CSTA, JCHAIN, LDHAL6B, EFCAB7, CS, IL1RN, PPIA, MASP2, SLC25A5, NUDT5, HBB, NOTCH3, SERPINB4, TF, ACTN4, GANAB, HRNR, CPA4, ANTXR2, HSP90AA1, ITGA2, ALDH7A1, CD14, JUP, C8G, EIF3A, CFB, AGA, PLA2G7, TUBA4A, MSN, BPIFA1, CUTA, ICAM3, P4HB, MASP1, TUBA1B, CD82, SLC22A9, COL6A3, APOL1, PDCD6, ZNF581, SERPINA3, LY6D, C1QB, HPR, CD109, RPL5, PPL, ITGB2, CD81, MUC5B, LCAT, THBS4, NLN, TGOLN2, RAB1B, QSOX1, IDE, COL6A1, DCXR, HNRNPH1, AMBP, GSN, PSMB2, F5, VNN1, RPSA, OBSCN, SPRR2F, VCP, RPS9, TGFBI, FLG2, ASAP2, ZNF512B, ALDH16A1, GLA, CPN1, PLTP, GPRASP2, APOB, CAT, C5, HP, CFL1, SELENOP, TUBB2A, EEF2, H2BC4, KLK7, SMARCD1, ABCB6, CLTC, FGA, COL3A1, LTF, STIP1, RPL30, APOM, PARK7, PCBP1, SERPINA12, LGALS3, RAB6A, ANXA11, PDIA6, CD44, HLA-A, HLA-B, BKGD, S100A8, AHCY, COL1A1, LDHB, PRCP, PKP1, HPX, VDAC3, S100A7, ANPEP, S100A6, CEACAM1, MBP, PDCD6IP, CALML3, DCD, LMNA, DSC1, C1QTNF3, HSPA9, CORO1A, RPN1, IDH1, ITGA2B, ADA, ACSM3, EIF3L, PKD2L1, APOC1, RPS23, PCYOX1, PRDX1, ITIH3, PKM, LCN1, PON3, GC, STS, ENO1, PRDX5, GGT1, PLS3, GGA3, CDHR2, HSPE1, DDX3X, CALML5, SHCBP1L, TTN, LCN2, PRSS1, TFR2, YOD1, CD5L, TFRC, MAN1C1, SLC22A10, IL36G, RPL7, CNDP1, EIF4A1, SERPINF1, ARPC3, FGG, HRG, GCC2, RPP21, C1S, RPL23, CAMK2D, CSTB, KPNB1, CKMT1A, FH, ATP5F1A, CKB, SCPEP1, CAND1, MACF1, SLC4A1, ITGB1, AHNAK, PSAPL1, SSR1, PLXDC1, SRSF7, RAB18, H3-7, HSPA4, PGAM1, SDR16C5, LNPEP, STOM, AZGP1, RPS4X, C4BPA, MAP7D2, NEU2, GNG12, PHB1, DSP, IQGAP1, SPRR3, MMRN2, PGLYRP2, FBXL8, EIF6, ITGAV, SLC1A5, ALB, MFGE8, PFN1, PSMA6, CD36, MAST2, APCS, LAMP1, F2, ANXA1, YWHAZ, CAMP, CCT6A, AGT, WDR36, ADARB1, LDHA, SERPINB12, FCN2, MDH1, S100A11, SERPINA10, CAPN1, NANOS3, DSG1, FLNB, RAB10, RAB11B, FGB, USP7, CP, ATP6V1B2, APOA1, IAH1, IGFBP3, APEH, SERPINF2, XPO1, LORICRIN, GPLD1, TCP1, NIBAN2, S100A16, TTR, HSD17B4, SAA1, C3, PSMA2, ALOXE3, RPS7, DOCK5, LRRC15, SDHA, ASPRV1, ALOX12B, PRDX3, LDHC, SERPING1, DMBT1, C1QA, TUBB4B, GNB2, MME, DDX39A, PRDX6, CTSG, COMP, VIM, RACK1, APOA2, LUM, SYNGR2, PRDX4, APOC3, C9, TXNDC5, LYZ, PGK1, PCBP2, FLNA, TBC1D30, APOA5, PHGDH, PSMD1, FBLN1, SFN, PSMB6, GPI, SHROOM3, SHBG, PLEC, SLURP1, ANP32A, F11R, BDH2, GGH, ALDH9A1, CPN2, TGM5, C4BPB, PCSK9, NPEPPS, RPS3, ZSWIM9, VTN, CTSC, MYORG, ATP1A1, TNC, SELL, PNP, CCT7, GSTP1, RPS15A, PSMD6, HBG2, CTSA, KLKB1, G6PD, CASP14, BPIFB1, HSPD1, SAA4, EIF5A, SYNCRIP, KLK5, SCGB1D2, KPLCE, CD9, PRSS2, PKP3, EPPK1, SLC7A1, S100A9, VPS35, LACRT, CTSV, APOA4, CTSB, LIG3, RAB2A, NAXE, F11, GPNMB, DPP4, KNG1, BNC2, ITM2B, GNA13, MBNL1, SLC29A1, TMTC1, RHCG, C2, CRP, FAT4, SERPINB2, PHB2, APOD, RNASE7, RAB14, HSP90AB1, CCT8, DNAH12, HNRNPM, PRSS3, CD248, ACTR3, SPRR2G, ANXA7, CD59, ME1, HMCN2, C4B, RAB7A, RAP2B, APOC2, CCDC54, TRIM72, GDI2, HNRNPU, EVPL, RPLP0, EFEMP1, F8, HNRNPA1, ITIH4, PLD3, MAPK7, SNRPE, HBA1, HSPA5, IGFBP1, FCN3, STX7, KPRP, RO60, PIP, HIP1, TMED9, CDSN, SET, BANF1, APOE, CST4, NME2, C1R, RPS19, CAPZA1, MAL2, VDAC2, ANTXR1, GSS, SERPIND1, DDOST, MOCS2, FLG

Column: JEV2-15-e70372-s019.xlsx-4-_Spearman_Bulk_indep__imp-Table_S14-_Spearman_correlation_analysis_along_the_disease_progression_axis
Genes (739): PPIA, THBS4, CDC42, YWHAB, CD81, FBLN5, GNAI2, PON1, SHROOM3, LRRC9, SDK1, NID2, APOC4, MAN1C1, FBLN7, APOF, PCDH1, OLFM2, CD9, PTPRQ, SCGB1D1, SELENBP1, LAMC3, PRG4, AXL, NOTCH2, SPARCL1, COL1A1, B3GNT2, GSN, CD34, S100A7, ST8SIA4, STX7, TGFB1, BASP1, MOGS, F8, MARCKS, ATRX, FBLL1, VCAN, CP, CDHR5, CD5L, TNN, IVL, NOTCH4, PSMA1, FCN2, LCAT, DSG1, TF, FCMR, GLIPR2, PRSS3, COLEC11, ALPK3, SLFN12, DSG2, PSMA7, BTD, MECP2, EXTL2, SDK2, APOL1, APOH, THBS1, EGFR, CLU, RGS12, ADGRE5, DCD, TTN, CD59, ANGPTL6, LILRA2, LBP, RELN, EMCN, PTX3, A1BG, MCAM, PTGDS, ADIPOQ, SLC44A2, MUC5B, COIL, COL1A2, F13B, C9, PFKL, IGFBP6, NPTX1, CR2, PTPRF, NME3, BRD3, RHOA, LTF, ZNF570, ITM2B, TTR, CILP, ANXA1, RECK, TXNDC5, TGFBRAP1, C5, MAN2A1, CD248, CFI, CSPG4, OIT3, WDR31, AHNAK, CNDP1, DPP4, DNAH14, LTBP2, SPRR1B, FCGR3A, BPIFA1, ANGPTL3, SELPLG, CDH1, ACTBL2, AMBP, PMS1, CDSN, AKAP12, ATRN, LAMC1, KAT2B, ITGB2, MICU3, SERPINF2, TSPAN9, LGALS3BP, HP, PKM, WRAP73, CNPY3, PRG2, VASN, PI16, CFL1, RPE65, C1R, LCN2, HSPA5, SERPINB12, SERPINA1, ADAMDEC1, SAA1, F7, SLC3A2, TUBB4B, RAC2, BLTP2, ITIH3, ANXA5, APOD, FAM151A, CNTN1, HRNR, PRDX1, INHBC, IGFBP2, CR1, A2ML1, DMKN, CLTC, IHH, ADAMTSL4, CNTN4, LAMA2, RAB7A, ORM1, MBL2, SPN, ANPEP, ITGAM, HBA1, CORO1A, RAN, JUP, CPN2, MYCT1, ASB13, COL6A3, LPA, FCGBP, SELP, C8A, CD163, FTL, LRP1, QSOX1, C3, ITIH4, SOD3, NUCB1, CACNA2D2, PZP, APOC2, F12, DMBT1, YWHAG, NOTCH1, PSMA5, BLMH, ADARB1, EFEMP1, CPB2, PTPRG, PSMA3, SMG8, MAP3K21, PIP, HAPLN1, THBS2, BRINP1, PTPRB, COL2A1, FAT1, RAB5C, KCTD12, PLXNB1, ENPEP, MSN, OAF, HMCN2, ACACB, UBE3B, HSP90B1, NID1, CD99, SDCBP, PCDH18, ICAM1, STAB1, LAMP1, CLCN6, SLC4A1, CTSD, FAT2, SERPINF1, P4HB, VCAM1, VCP, GPLD1, MMP8, TXN, GGT1, FSTL1, PIBF1, PNPLA8, ACTR1A, VNN1, GPX3, DCN, APOC3, EEF2, TUBA1B, ISLR, HRG, FAM177A1, PLD4, GOLGA3, CD36, PTPRZ1, DSP, CFD, S100A8, PCBP1, KCNG1, CRTAC1, GGH, MME, GNPTG, PIGR, CFH, NCAM1, CPN1, CD14, GSTO1, C1S, LTBP1, RAC1, FCRL5, IKZF2, SERPINA7, ADGRF5, PKHD1L1, ENO1, ALDOB, CAMP, C1QC, SELL, FGFBP2, DNAH11, ARSG, VCL, TFF3, PCOLCE, SCGB1D2, CA4, COL12A1, PPIB, C8G, AFG3L2, C7, SERPINA4, DSC1, HYDIN, PLXDC2, ACAN, MFAP2, CFHR2, MRM3, TNFRSF18, SFTPB, CDHR2, LAMP2, SRGN, FGFR4, PARP14, FGG, PSMA2, IGF2, RDX, PROS1, ITGA11, SVEP1, SHBG, VTN, MTHFD1, HLA-C, ALDH16A1, ATXN1, DBH, MADCAM1, PCSK9, HYOU1, GGA1, SLC22A9, CD44, HSP90AB1, FN1, FABP5, HBG1, ADAM10, C1RL, COLEC10, TFPI, HLA-DRA, GPRC5C, NRP1, PRDX2, NHERF2, ADGRL4, LPL, CD82, SLC27A2, F5, TPI1, PF4V1, RAB1B, COL6A2, GSR, RAP1B, ICAM3, HGFAC, CD37, ITGA2, MUC1, BGN, LUM, APOA1, ANTXR1, ADAMTSL2, ENTPD8, AHSG, ZSWIM9, ABCC2, SNED1, IFT88, EIF4ENIF1, MASP1, HBD, H4C1, PKD1, GYPA, AGT, PON3, RAB11B, FCN3, F13A1, PLTP, WHAMM, MYO1B, GAPDH, APMAP, SELENOP, ITGA1, FBN1, NAP1L1, HPR, LYZ, PTPRM, CDH5, VWF, IGFALS, MFAP5, HLA-A, LDHB, SPAG6, LYVE1, PDCD6IP, SERPINC1, CLEC11A, PSMB2, PFN1, F11, C1QB, JCHAIN, F10, FERMT3, FGA, SERPINA5, AFM, SLC38A10, PTPRJ, C4B, PODXL, DNM1L, PAQR3, C2, BCAM, GAS2L3, PEPD, AFF1, SFTPD, MAN1A1, CFHR5, PECAM1, ITGB3, APOA4, PLEC, GRN, CCDC187, PLXNB2, HSPG2, C6, CEMIP, CTTNBP2, F2, HPX, SLC1A5, SUSD3, ITGAV, C1QTNF3, NRCAM, LIPC, BMP1, NEO1, NOP58, CASP14, FLOT1, IL1RAP, CACNA2D1, SPP2, LORICRIN, SBSN, GC, PLXDC1, USHBP1, MMRN2, COL3A1, F9, DCXR, ORM2, AZGP1, FLNB, IGF2R, TBC1D30, FHAD1, RPS3A, TPM3, LILRA3, PRSS1, SORT1, ECM1, C4BPB, PPBP, MAP2K7, CHL1, APOBR, VASP, CCDC54, ITLN1, TOP2B, A2M, PROC, PTPRS, CAVIN2, ENG, STOM, APOM, MED23, ANTXR2, ITGA6, ROBO4, ALCAM, C1orf56, APOA2, PF4, C8B, CAP1, CARD9, SLC2A1, GNG12, APOE, RPS27A, TSHZ2, MYH7, HSPB1, AGRN, CDH23, FAT4, SLC22A10, FBLN2, SERPINE2, CFHR1, TSPOAP1, APCS, APLP1, ITGA2B, DDR1, PRTN3, PLSCR1, ALDOA, GPNMB, COL18A1, SPATC1L, GOLM1, DENND5A, STARD9, B3GNT7, CAT, CTSF, ERCC6, SERPING1, DAPK1, STAB2, ACE, SORL1, HBG2, HSPA8, PKP1, CDH6, SERPINB3, KLKB1, PLG, TRPM2, SH3D19, COL6A1, LCP1, SERPINA11, ITGA5, ITIH2, MYL6, APOC1, FLNC, FLNA, B2M, LAMB1, ALPL, PDIA3, CD47, C4BPA, CETP, PCSK6, MFGE8, MYH9, FETUB, EPB41, SAA4, CFB, DERA, FGB, ITGB1, HLA-B, DPEP2, CNTN3, MRC1, LAMB2, MASP2, ENDOV, ALB, H2BC4, ABI3BP, C1QA, AQR, HABP2, IFITM2, CREBBP, HEG1, ST3GAL6, CES1, TNC, FAM204A, TTC3, GALC, CTSG, PSMB7, APP, MARCO, LRG1, SELE, NOTCH3, LY96, INHBE, POSTN, LGALS1, CSF1R, CPQ, MMP9, CLEC3B, ADGRG6, CEACAM1, PSMB3, CFHR3, PSMB1, PROZ, YWHAZ, CFP, BNC2, PTPRC, ADAMTS13, MPO, GP1BB, C16orf54, DDX31, TFRC, MAML1, GP9, SNAP23, SERPIND1, CTSB, FCAMR, F11R, THBS3, ZNF581, BPIFB1, COL4A2, MMRN1, S100A9, ITIH1, EXT1, KIAA0825, APOA5, MEP1A, TSPAN14, TNXB, SCGB3A1, FTH1, CD55, KNG1, PLA2G7, HSP90AA1, RAP2B, MST1, GOLGB1, IGFBP1, OLFM1, ANXA2, HSPA6, HSPA4L, NCAM2, KPRP, EARS2, FLG2, ARG1, SERPINA6, CD244, SIRPA, CREBRF, SPAG1, VAT1, KPLCE, EMILIN1, CALR, CDC5L, ANGPTL2, RBP4, PMEL, SSC5D, CD109, C4A, PCDH12, PTPRK, RHOG, CDH13, IGFBP3, SERPINA10, APC, CAST, SLC12A6, HBB, CD53, APOB, RTKN, MMP2, COL4A1, FBLN1, FCN1, COMP, PGLYRP2, SERPINA3, NT5E, PCYOX1, GANAB, RRBP1, BCHE, FCER1G, HMCN1, TLN1, DYRK2, CRP, CFHR4, HTRA1, MEGF8, L1CAM, GP1BA, BCAP31, FGL1, TGFBI
